Paper: PMC4111210
Gene lists read by software from the paper's tables and supplementary files (Rummagene). Names were converted to human gene symbols, whatever the organism studied; row order is not kept.

Column: v1.xml-Table_2-Disease
Genes (5): CFTR DMD MAP3K14 MECP2 SMN1

Column: v1.xml-Table_2-Gene
Genes (8): APC CFTR DMD IDUA MC4R MECP2 PCDH15 SMN1
